Gene lists read by software from the paper's tables and supplementary files (Rummagene). Names were converted to human gene symbols, whatever the organism studied; row order is not kept.

Genes (18): AHSG B2M CYP19A1 FSHR GAPDH HAS2 LDHA LHCGR MYC PTX3 RGS2 RPLP0 SLC16A1 SLC16A7 TBP TXNIP VNN1 VNN2
Column: 12864_2019_5657_MOESM1_ESM.xlsx-S1-Supplementary_Table_1_List_of_gene-specific_primers_used_in_qPCR
Caption: according to the manufacturer’s instructions. Measuring the RNA concentration was done with a NanoDrop **1**  Table S1. List of gene-specific primers used in qPCR. Table S2. Principal component analysis of microarray dataset. Table S3. Principal component analysis of qPCR. Table S4. Differential expressed clusters of lactate vs. vehicle control -treated GC. Table S5. Affected pathways identified by IPA. Table S6. Upstream regulators identified by IPA (p < 0.001). (XLSX 131 kb)

Genes (391): AACS ABAT ACAD10 ACBD7 ACOX2 ACSS1 ACSS2 ADAMTS1 ADCYAP1 ADGRE3 AFMID AGTR2 AHSG AIF1L AK4 AKAP12 AKAP4 AKAP5 ALDH1L2 ALPL AMH AMHR2 ANO3 APLP1 AREG ARRDC4 ASB15 ASB9 ASF1B ASPN ATF5 ATF7IP2 B3GALT2 B3GNT9 BACH2 BCAT1 BDKRB2 BEX2 BMP2 BMP4 BNIP3 CA2 CAMK1G CAPN6 CAV1 CAVIN1 CBS CCDC39 CCND1 CD180 CD24 CD83 CDC14A CDC6 CDCP1 CDH17 CDK2 CDKN1C CDR2L CEBPG CENPK CHN2 CHRDL1 CHRNA3 CHST15 CITED4 CKS2 CLDN11 CMBL CNIH3 COL1A1 COL1A2 COXFA4L2 CPE CPQ CRHBP CRYAB CSRP3 CSTB CXCL12 CXCL8 CXCR4 CYP19A1 CYRIA CYYR1 DBT DCAF11 DDIT3 DDR2 DLC1 DNAJC6 DOC2B DPYSL3 DUSP5 DUSP6 ECM2 EDNRB EEPD1 EGLN3 EGR1 ELAPOR1 ELK3 EMP1 ENO2 ENPP1 EREG ERMAP ERP27 ERP29 ETNK2 ETV4 ETV5 EXO1 EXOSC10 EXTL1 F11R F2RL1 F5 F8 FABP3 FADS3 FAM107A FAM43A FBLN1 FDX1 FGF2 FGR FOS FOSL1 FZD1 FZD9 G0S2 GAL3ST4 GARIN1B GCLC GDF11 GFPT2 GFRA1 GFRA2 GIMAP8 GLRX GOLM1 GPNMB GPR50 GPR68 GPRIN3 GPT GPT2 GPX6 GRAMD1B GREM1 GRIA1 GRM8 H2BC21 HAPLN1 HAS2 HCN1 HDAC8 HLF HOPX HSD11B1 HSD11B2 HSPA1A HTR1E HTR1F IBSP IFI30 IFIT1 IFRD1 IGF2 IL18 INA INSIG1 INSYN2A ITGA2 ITGB8 ITPK1 JAM2 KCNAB1 KCNAB2 KCND2 KCNE4 KCNMA1 KIAA1217 KITLG KLF10 KRT18 KRT8 LHCGR LIMCH1 LMO2 LONRF3 LPAR1 LPIN1 LPL LRP8 LRRN1 LRRN3 LSS LTC4S LYRM2 LZTS1 MAB21L2 MAOB MAP1LC3C MAP2 MAP3K5 MARCKSL1 MCCC1 METTL24 MLLT11 MMP9 MOB3B MRI1 MRO MSLN MSTN MT2A MTR MXI1 MYC MYCL MYLK N4BP2L1 NAP1L5 NCALD NDP NDRG1 NETO1 NHERF1 NMB NOS2 NOSTRIN NPY NR2F1 NR4A1 NRCAM NRP2 NTN1 NUPR1 OSMR OXT P2RY2 PARM1 PARP14 PCK2 PDE4B PDGFRA PFKL PFKP PHGDH PIK3CG PIM2 PKIB PLA2G6 PLA2G7 PLAUR PLBD1 PLK2 PLK3 PLN PLXNA4 PMEPA1 PMF1 PNPLA1 PNPLA2 PPARA PPM1K PPM1N PRDM1 PRELP PRKX PRPS2 PRSS12 PRSS35 PTGFR PTPN22 PTPRD PTPRU PTRHD1 PTX3 PVR PXMP2 QRFPR RAB33A RAB3C RAB6B RANBP3L RANGRF RAPGEF5 RASAL1 RASGRP1 RASGRP3 RDH12 RGN RGS17 RGS2 RHBDF2 RNF122 RPS27 RRM2 RSBN1 RTKN2 S100A10 SAMD8 SAMD9 SATB2 SCN3A SDC4 SEMA6B SEMA7A SEPTIN4 SERPINB2 SERPINE1 SERPINF1 SFXN4 SGIP1 SHC4 SLC16A3 SLC1A4 SLC1A5 SLC20A2 SLC22A3 SLC25A33 SLC26A11 SLC27A2 SLC2A3 SLC2A6 SLC35G1 SLC6A9 SLC7A11 SLC7A5 SLC7A7 SLC9A1 SMAD7 SMOC1 SNX31 SORBS2 SPRY2 SPRY4 SST SSTR1 ST6GALNAC4 ST8SIA4 STC1 SYN3 SYT4 TAGLN2 TBC1D8 TBX18 TCAIM TCEA3 TCFL5 TEX15 THG1L TM7SF2 TMEM171 TMEM255A TMEM26 TMEM37 TMEM54 TMEM97 TNFAIP6 TNFSF18 TNNI3 TOR2A TOX TPPP3 TRAM2 TREM1 TRIB3 TRPC4 TRPC5 TSC22D1 TSPAN12 TSPAN13 TSPAN19 TTYH1 TUBB2B TUBB3 TUBB4A TXNIP UCK2 VEGFC VNN1 VNN2 XCL1 XPOT XYLT1 ZBTB8A ZNF791
Column: 12864_2019_5657_MOESM1_ESM.xlsx-S4-Unnamed_8

Genes (526): ABL1 ACOX1 ACVR1 ACVR1C ACVRL1 ADAM10 ADAMTS9 ADCYAP1 ADIPOQ ADORA2A ADORA2B ADRA1B AFP AGER AGR2 AGT AHR AKIRIN2 AKT1 ALB ALDH2 ALOX5 APC API5 APOE APP AR AREG ARNT ARRB1 ARRB2 ASCL2 ASXL1 ASXL2 ATF2 ATF3 ATF4 ATIC ATP2A2 ATP7B ATP8A2 ATP9A AVP AZGP1 BCL2 BCL6 BDNF BMP15 BMP2 BMP4 BMP6 BMP7 BMX BRAF BRCA1 BRD2 BRD4 BSCL2 BSG BTC C1QA C5 CAT CAV1 CBX7 CCK CCL2 CCL5 CCN1 CCN2 CCN5 CCND1 CD28 CD38 CD40 CD40LG CDC73 CDK9 CDKN1A CEBPA CEBPB CEBPD CHI3L1 CHRM3 CHUK CLDN2 CLEC2D COL18A1 CREB1 CREB3L1 CREBBP CREM CRH CRHR1 CRP CRTC2 CSF1 CSF2 CSF3 CTBP1 CTNNB1 CTSB CXCL12 CXCR4 CYP19A1 DACH1 DCN DDIT3 DDX5 DGCR8 DICER1 DKK1 DLG4 DTX1 DUSP1 DUSP5 E2F1 EDN1 EDN3 EGF EGFR EGLN1 EGR1 EHF EIF2A EIF2AK3 EIF4E EIF4EBP2 ELAVL1 ELK1 ELK3 ELK4 ENTPD5 EOMES EP300 EPAS1 EPHB4 EPO ERBB2 ERBB3 ERBB4 EREG ESR1 ESR2 ESRRG ETS1 ETS2 EZH2 F10 F2 F2R F2RL1 F3 F7 FADD FAIM FAS FASLG FBXO25 FGF1 FGF19 FGF2 FGF7 FGF8 FGFR1 FGFR2 FGFR3 FGFR4 FN1 FOLR1 FOS FOSB FOSL1 FOSL2 FOXM1 FOXO1 FOXO3 FSHR GAST GATA4 GDF2 GDF9 GDNF GH1 GHRH GHRHR GJA1 GLI1 GLI3 GNA12 GNA13 GNA15 GNAQ GNB1 GNB2 GPC3 GPER1 GPS2 GRP GSK3B HBEGF HDAC1 HDAC2 HDAC3 HDAC4 HGF HIF1A HLX HMGA1 HMOX1 HNF4A HNRNPA2B1 HOXB7 HOXB9 HRAS HS6ST1 HSPG2 HTATIP2 HTT ID2 ID3 IDO1 IFNA2 IFNG IGF1 IGF2 IGF2BP1 IGFBP5 IKBKB IKBKE IKBKG IL10 IL10RA IL13 IL17A IL1A IL1B IL1R1 IL2 IL3 IL4 IL5 IL6 IL6R INHA INHBA INS INSIG1 INSR IRS2 ITGA5 ITGAV ITGB1 ITGB3 ITGB4 ITGB6 JAK2 JUN JUNB JUND KCNE3 KISS1R KL KLF2 KLF4 KLF6 KNG1 KRAS LBP LCN2 LDLR LEP LGALS3 LIF LIPE LPA LRP1 LRP6 LRPAP1 LTBP4 MAP2K1 MAP2K3 MAP2K5 MAP2K6 MAP3K1 MAPK1 MAPK12 MAPK14 MAPK3 MAPK7 MAPK8 MAPK9 MAPKAPK2 MECP2 MEF2D MEMO1 MET MIF MLX MLXIP MMP2 MMP9 MST1 MTA1 MTOR MTPN MYB MYC MYD88 MYOC MYOCD NCOA1 NCOA3 NCOA6 NEDD9 NEUROG1 NF2 NFKB1 NFKB2 NFKBIA NFYA NGF NKX2-3 NKX3-1 NLRP12 NOD2 NOG NOTCH1 NOX1 NPPB NPY NQO2 NR1H2 NR2F1 NR2F6 NR3C1 NR3C2 NR4A1 NR4A2 NRAS NREP NRG1 NTRK1 NTRK2 NUP155 NUPR1 OGA OMG OSM PAK1 PARM1 PAX7 PCDH11Y PDGFB PDGFC PDGFRA PDLIM2 PDPK1 PDX1 PELP1 PGF PGR PIK3R1 PLA2G4A PLA2G5 PLAT PLAU PLG POLR2A POMC POR PPARA PPARD PPARG PPARGC1A PRDM1 PRKAA1 PRKAA2 PRKCA PRKCB PRKCD PRKCE PRKCZ PRKD2 PRKG2 PRKN PRL PRNP PROC PTEN PTGER2 PTGER4 PTGS1 PTGS2 PTH PTHLH PTK2 RAC1 RAD21 RAF1 RARB RARG RASSF1 RB1 RB1CC1 RBL1 RBPJ RECK REL RELA RELB RET RHOA RIPK2 RNF111 RNF20 RNF31 RPRD1B RRAD RUNX2 RXRA S100A8 S100A9 S100P SCAP SELP SEMA7A SERPINF1 SETD7 SFTPA1 SH3KBP1 SHC1 SHH SIN3A SIN3B SKIL SLC2A1 SLC9A1 SMAD1 SMAD3 SMAD4 SMAD7 SMARCA4 SMC3 SMO SNAI1 SND1 SNW1 SOD1 SOX11 SOX2 SOX4 SOX8 SOX9 SP1 SP3 SPARC SPHK1 SPI1 SPP1 SQSTM1 SRA1 SRC SREBF1 SREBF2 SST SSTR2 STAMBP STAT3 STAT4 STAT6 STK11 STX2 SYVN1 TAC1 TAL1 TBX5 TCF4 TDO2 TENM1 TERT TF TFAP2A TGFA TGFB1 TGFB2 TGFB3 TGFBR1 TGFBR2 TGM2 TH THRB TLR2 TLR3 TLR4 TLR9 TMSB4X TNF TNFSF11 TNFSF13B TP53 TP63 TP73 TREM1 TRPM2 TRPS1 TSC2 TXNIP UCP1 UXT VCAN VEGFA VHL VTN WDTC1 WNT1 WNT3A WNT5A WNT7B WT1 XDH YY1 YY2 ZBTB17 ZBTB7A ZFHX3
Column: 12864_2019_5657_MOESM1_ESM.xlsx-S6-Supplementary_Table_6_Upstream_regulators_identified_by_IPA_p_0_001

Paper: PMC6451254
